Paper: PMC10967791
Source: Rummagene, which extracts columns of genes from supplementary tables. Genes are given as human symbols even where the study used another organism, and not in the table's order.

Column: biomedicines-12-00572.nxml-Table_3-Target
Genes (19): ACAN, ACTA2, B2M, B3GALT6, B3GAT3, B4GALT7, COL1A1, CXCL8, DCN, GAPDH, IL1B, IL6, MMP1, NOX4, RPL13A, SDHA, TGFB1, XYLT1, XYLT2
